Gene lists read by software from the paper's tables and supplementary files (Rummagene). Names were converted to human gene symbols, whatever the organism studied; row order is not kept.

Genes (14): ANK3, CHD8, CNTNAP2, FMR1, GRIN2B, MECP2, MSL2, NLGN4X, NRXN1, PTCHD1, PTEN, RELN, SCN2A, UBE3A
Column: cells-14-00908.nxml-Table_1-Genes

Paper: PMC12190894
